Source: Rummagene, which extracts columns of genes from supplementary tables. Genes are given as human symbols even where the study used another organism, and not in the table's order.

Genes (475): S100A8 WT1 CCND2 TIMP1 SKP1 LETMD1 GKN2 MGLL SATB1 TM4SF5 CRMP1 TBK1 NF1 VSNL1 NUMB CXCR2 CKS2 NFKBIA YAP1 HSPB2 LAMC2 IGF1 CRP THBD SQSTM1 HPSE CDX2 EFNB2 HOXD9 RAB22A CRIM1 MDM2 SLIT3 FHL2 TIAM1 FOXN1 NOTCH1 SPRY2 ETS1 KMT5A SERPINE1 SKI CEACAM6 PDE4A CEBPB LGALS1 GEMIN2 SRC BMP2 TRIM11 CD36 CARD10 FBXO11 SETD7 NODAL PTK2 SENP1 HSF1 KL MDM4 TXNIP AJAP1 PEG10 BMP7 EZR HDAC6 TYRO3 NTRK3 DICER1 FHL1 RAF1 ADAM10 GLRX KLF6 COL8A2 MSI2 BMP6 DNMT1 YWHAZ BCL6 WASF3 PCMT1 DNMT3B SPOCK1 SHH ALX4 KRT19 COL8A1 PRKCE TBL1XR1 TCF4 GSN EEF1D SOD2 CXCL12 BCL2 FOXO1 TGM2 CUL4A HOXA13 CBLB CCN5 ESRP1 CCNA2 CTNNB1 HDGF BOP1 AGTR1 BRF2 PRDX1 NCOA3 SATB2 GPC3 HNF4A KRT7 CDH1 MSX2 KDM6B RBM8A STAT1 CTHRC1 CBY1 BHLHE40 KDM5A PAX2 TGFB1 SIX1 KRAS FBP1 TP53BP2 KDM6A NR5A2 CFTR IGFBP3 CRKL VHL TNS1 SPRR2A TGFA ITGA6 PAG1 CD14 TFDP3 TSC1 TIMELESS GRIN1 GJB2 GATA1 CLU PDCD6IP WWOX PRKCI RPS6KB1 KAT2B HES1 CDKL2 PTPA PRKAA1 AKTIP LIMA1 ALK SCRIB PAQR3 SALL4 IGF1R FOXA2 IRF6 HAS2 ATM IRS2 HGF PFN2 HINT2 MRTFB ERBIN RORC EGFR CD44 HSP90AA1 FGFR2 MEF2D EPB41L3 HRG OCLN PGRMC1 SEMA4A DCLK1 PTP4A2 MSLN PTPN14 ABCG2 TLE4 RHOA MTUS1 ACVR1 HOXA10 TP73 LCN2 NTN4 RASAL2 XRN2 GOLGA2 RASA1 CCND1 TP63 WNT3A VEGFA NFIC FGF9 RB1 ROR1 ZNF143 FBXW7 CREBBP TGFBR1 S100A2 EPS8 TET1 RHOC AXIN1 SKIL CXCL5 MYC NANOG TRPS1 RAC1 ZBTB33 HS6ST2 CXCL8 TNC ZEB2 HSPA5 FRAT1 ESRP2 TSC2 RUNX1 SNW1 S100A6 S100A4 TBX3 SMURF2 IRF8 FOXQ1 KHDRBS1 MMP11 GRHL2 TRPM8 ELK1 CX3CL1 SNAI2 HSPA4 LOXL2 CAPZA1 TLR4 MRTFA CEMIP AHR TXN2 PLAC8 NUAK1 CXCL13 PSTPIP1 TUFT1 VANGL1 RBP2 TXN MTA3 PBXIP1 LASP1 ADAM12 AFAP1L2 ERF EIF2AK3 PARD6A NRP2 CXCR4 FBLN1 FHOD1 LHX2 PEBP4 VDR MLLT3 SDC1 TRPC5 FERMT2 GLI2 TEAD1 PTX3 CDH11 HDAC9 GDF15 TWIST2 OLA1 CDH5 CYB5R1 NDRG1 JAG1 UBR5 CYP7B1 JUN CAMK1D DAB2IP TCF7 CCL2 GLS2 ZFYVE9 PPARGC1A CXCL16 IL17RD CLK2 RBFOX3 MARVELD3 PBX3 IGSF8 UHRF2 TNFRSF11A MYB XBP1 PIN1 WWTR1 PEBP1 CCNG2 ESR2 KDM3A PTEN KLF8 QKI GOLPH3 ROCK1 HDAC4 AXL MAP4K4 PHLDA2 EFEMP1 PTPN11 SOX9 CUX1 FKBP5 JAK3 CLDN1 F2R MAPK8 SFTPC RDX FGFR1 MICAL2 GLS CCL22 LEF1 ENG PRRX1 AURKA MUC1 IL18 FAS LRRFIP1 CCL25 AR BIRC2 STK26 PAK4 LMNA KRT17 LAMA5 LMNB1 TFCP2 PPP1R8 DAPK1 MTDH SDC2 TGFB2 FOXC2 USP22 NTRK2 NOTCH2 HIP1 GIPC2 BAG3 PCDH9 SOX3 PAK5 BRCA1 IRS1 LATS1 USP9X CNTN1 PKD1 ST8SIA1 EGFL7 TERT FOXC1 LGALS9 MAPK1 VGLL4 SON CRK HS3ST3B1 MSN GSK3A KLF5 ALDOB ACTA2 NES CAV1 EPAS1 EP300 S100A9 DKK3 KLF4 SIRT1 BCL2L1 RNF111 NME1 KIT ASCL2 NREP RUNX2 CEACAM5 TAB1 PPM1D L1CAM CDH13 SPZ1 EXOC4 PIM2 MMP9 ITGB6 HOXA9 SALL1 PTP4A3 KDM5B TRIM33 CTSZ EPHA4 CRYAB FMR1 PAWR PLS3 CUL3 TBX20 DDR2 IKBKG ISG15 SHC1 FCN2 PAK1 HNRNPAB PIK3R1 ELK3 PLXND1 MARVELD1 SERPINF1 ANXA2 C5AR1 TRIM37 KCNH1 MET CXCL14 NTN1 IL1B NCSTN FLNA SOX5 HAVCR2 PRRX2 PARD3 MMP2 TGFBR3 PROX1 CERS6 PLA2G4A AGO2 HK2 EIF4E EPCAM
Column: Supplementary_Data2.xlsx-EMT-DGC-Unnamed_1
Caption: reported at dbEMT 2.0 and genes affected in gastric adenocarcinoma from Harmonized Cancer Datasets; **Table SI**  Supporting Data

Genes (91): TXN2 FOXA2 MEF2D ZEB2 PROX1 EIF4E GLI2 GEMIN2 CDH13 MUC1 PTP4A3 ROCK1 PTPN11 HOXA13 HOXA9 PCMT1 ELK1 GATA1 PLAC8 PAK5 IRF6 DAB2IP IGSF8 TP63 TLR4 FMR1 NRP2 LATS1 HAVCR2 ABCG2 NDRG1 CXCL12 GPC3 S100A9 SPRR2A HDAC6 THBD S100A8 NTRK2 JAG1 SIRT1 MRTFA SNAI2 EP300 NOTCH1 BMP2 PPM1D IRS2 PLA2G4A PCDH9 TRPM8 GRIN1 HOXA10 PAG1 KLF6 PBXIP1 WWOX AR EFNB2 RASAL2 TM4SF5 CRP EGFR CDH1 ALK RAF1 RAC1 SNW1 ESR2 NTRK3 ETS1 PARD3 IGF1R NUMB SHC1 EEF1D CYP7B1 HS6ST2 OCLN TRPS1 RPS6KB1 DDR2 TET1 PRRX1 NME1 TEAD1 CRIM1 CLK2 RHOA TGFBR1 FLNA
Column: Supplementary_Data2.xlsx-EMT-DGC_cut_off-Unnamed_1
Caption: reported at dbEMT 2.0 and genes affected in gastric adenocarcinoma from Harmonized Cancer Datasets; **Table SI**  Supporting Data

Genes (544): SIRT1 RNH1 SOX17 KDM1A JAG1 TSC2 GATA1 PITPNM3 CRIM1 SENP2 TP63 BOP1 SOD2 PCDH9 CD63 BMP2 LAMA5 EIF3I KAT8 EGFR VANGL1 CTBP1 THBD KRT8 MYC BMP6 CD82 CDH13 TRPC5 JAK2 MMP7 RASSF1 MDM4 FBLN5 TFCP2 NOTCH1 OVOL2 EFNB2 WWOX IRF8 NOX1 NOTCH2 IGF1 PAK1 FRAT1 AXL ALX4 F2R AR TACC3 PBX3 FASN CFTR TCF3 KRT19 ZEB2 LAMA1 NEDD4L EP300 SIRT3 CD14 PTN HOXA10 MRTFB HRG SRC KLF4 PCBP1 PIK3CA DAPK1 ZBTB33 SERPINB4 GJB2 GLS PRKAA1 MCRIP1 FOXK2 TRPS1 TP53BP1 SCRIB EPCAM EHD2 ROS1 TRAP1 EML4 FOXN3 PRKCI RAB43 BTRC FOXO4 LEFTY1 SPRY2 STAT1 LATS1 BTBD7 GRIN1 IGF1R FAS GPR32 NUCB2 TXNIP GOLGA2 EPB41L5 CLDN1 CDKN2A PPM1D MTUS1 TCF4 MTA3 KRT7 FSHR FGFR1 PLXND1 TIAM1 DCLK1 PAWR ZNF217 SDC2 NR1I2 PHLDA2 CDH2 BCL2 INPP4B TGFBR2 HBEGF KL LGR4 LEP SOX5 PRKAA2 AGR2 RPS6KB1 PIM2 CAMK1D TLE4 SNW1 YWHAG FBP1 CDK5 AKT2 SATB1 ESRP1 ATXN1 ELK1 SMAD2 RBM8A GPC3 REPIN1 CD151 CCN5 GSN MTA1 CXCL14 DDR2 CEMIP TNS1 ILK HPSE RUNX2 STK26 GRHL2 MYCN MAPK3 SPRR2A SHH CIRBP PIK3R1 PRKCA FLNA CDH11 FOXO3 NTRK3 NKX6-1 GIPC2 CRKL FOXC1 KCNH1 HMGB1 TET3 CBLB SEMA3E YWHAZ TGFA TGFB1 NCOA3 SMAD4 MYBL2 MAGEC2 RHOG PEG10 MCL1 ETS2 MUC1 VHL FOXM1 TM4SF5 VGLL4 ERG EZH2 TUFT1 SMC3 PARD3 FAM3C ERRFI1 NANOG GOLPH3 LOXL2 SOX3 FCN2 PTPN11 HIC1 MARVELD1 CUL4A PEBP1 WWTR1 RAF1 POMC EPHB3 NLRP3 MAPK7 ARHGEF12 EGFL7 EPAS1 HSF1 NRP1 SKP2 PLAUR PTPN14 JAK3 TBK1 PCMT1 BRAF NREP MITF FURIN LAMC2 PRUNE1 SMAD3 NODAL MUC2 ACTG2 SIAH2 RASA1 GJB1 MTDH FOXA1 PTPA CDK3 TBX2 MLLT3 ALDH1A1 HIPK2 AJAP1 LASP1 VASH2 NOG UHRF2 HMGB3 ZYX ARHGEF2 TRIM16 DNMT3B DLX2 IRS2 WT1 VCP VSNL1 ITGA2 WNT3A MTHFD2 KDM6A ELK3 PPP1R8 NF1 ITGB3 TLE1 NME1 BRCA1 NUBPL NDRG1 KLF6 CUX1 ABCB1 DICER1 ASCL2 SMC1A IL6R ANXA2 AXIN2 KLF5 AGO2 RASAL2 HSP90AA1 MICALL2 FBLN1 PGF USP9X ABCG2 EGR1 MBD3 TNFSF10 LTBP1 SOX2 PAK5 SERPINI1 LETMD1 HRAS RNF111 KLF8 SREBF1 SALL1 KRT18 CD24 EZR MAPK8 TFDP3 RGS3 NTN4 SERPINE1 SRI PAX2 ETV1 BCL6 TERT MDM2 CTNNB1 TGM2 LRIG1 TGFBR1 HS3ST3B1 TP53INP1 CLU ROR1 STK11 JUN PKD1 PEAK1 SHC1 EEF1D GMNN ATM LCN2 ANG NTRK2 FBXW7 PTEN PRDX1 FERMT2 GEMIN2 CERS6 XRN2 PDPN PTPRZ1 RAC1 TXN ENO1 MMP13 FHL1 QKI ST6GAL1 FOXP2 CD44 PLS3 CDH1 OLA1 TIMELESS HOXD9 RUNX3 SMAD9 KHDRBS1 ACTL6A ONECUT2 LEF1 TWIST1 PSTPIP1 TRIM11 VSIG4 HDAC4 LYN PRKCE TEAD1 PDGFRB MSLN TIMP3 ADAM12 TP53 XBP1 IL27 LHX2 ROCK1 VEGFA FOXJ2 NR5A2 F2 FOXQ1 TBL1XR1 MAPK1 NRP2 MSI2 RUNX1 HNF4A PLAC8 ESR1 BSG KRAS DAB2 CLDN4 RAB22A LIMA1 MET C5AR1 RPL22L1 EIF5A2 ROCK2 PRKCQ TET1 WASF3 SPOCK1 IDH2 MMP9 TP73 AKT1 PROX1 FOXO1 OPRM1 LMNB1 TYMS HDAC8 IKBKG RHOA BCL2L1 FOXN1 CYP7B1 TXN2 ESRRB SKI GOLM1 ROR2 FGF2 HAS2 TGFBR3 EIF2S1 DAB2IP TRIM33 CREBBP MAGED1 SMURF2 TGFB3 OCLN SETDB1 MICAL2 CAV1 PDGFD ALK PLA2G4A HOXA9 MSN ADIPOQ PTP4A3 RACK1 RB1 ESR2 VDR MRTFA CREB1 ETS1 EXOC4 HAVCR2 RELA HS6ST2 EXOC7 SLIT3 PRRX1 TSC1 SALL4 ID1 PEBP4 CNTN1 HSPA5 FMR1 RDX GLI2 CCND2 PCSK1 ITCH ITGB1 PGRMC1 ERBIN KMT5A MTOR UBE3C FBXO11 CXCL13 KDR BRF2 MYB L1CAM EIF2AK3 SFTPC FGFR2 AQP9 PDE4A PTK2 AQP3 SKIL TIMP1 HDAC6 FOXR2 CTHRC1 CCL3 FOXA2 ZFYVE9 HIP1 STK33 TJP1 NFKBIA MUC4 PAG1 IRS1 CTSZ DNAJB6 ZNF143 STIM2 CDK14 PRRX2 PIK3R3 BMP7 UBR5 HDAC9 NR2F2 TNXB SATB2 FOXC2 NUAK1 LIMS1 TRIM37 EIF4E DKK3 NUMB HOXA13 SQSTM1 COL8A1 TP53BP2 GLI1
Column: Supplementary_Data2.xlsx-EMT-IGC-Unnamed_1
Caption: reported at dbEMT 2.0 and genes affected in gastric adenocarcinoma from Harmonized Cancer Datasets; **Table SI**  Supporting Data

Genes (63): MYC TEAD1 PIK3CA EEF1D PTP4A3 SPOCK1 LYN CDK3 TP63 TRPS1 GLI2 NOTCH2 ROR1 NUMB ALK EP300 SATB2 KLF8 MICAL2 GRHL2 OCLN HDAC4 HOXA9 TCF4 WWOX NTRK2 KLF5 PCDH9 NTRK3 VEGFA DAB2IP USP9X MSN TET1 AGO2 PTK2 NRP2 SCRIB HSP90AA1 SNW1 PIK3R1 EGFR NR5A2 ETS1 HIP1 PTPN11 NDRG1 HOXA10 PAG1 NCOA3 NF1 FMR1 GPC3 ATXN1 PARD3 KLF6 MITF TSC1 MSI2 CRIM1 MTUS1 ZEB2 CDH13
Column: Supplementary_Data2.xlsx-EMT-IGC_cut_off-Unnamed_1
Caption: reported at dbEMT 2.0 and genes affected in gastric adenocarcinoma from Harmonized Cancer Datasets; **Table SI**  Supporting Data

Genes (27): FHL1 PIK3CA PARD3 PLS3 ATXN1 NF1 CDH11 ROCK1 TRPM8 GOLPH3 CDH13 LEF1 GPC3 HS3ST3B1 UBR5 TSC1 TP63 FBLN1 NOX1 GRHL2 CAV1 WWOX PCDH9 AR RAC1 FMR1 SOX5
Column: Supplementary_Data2.xlsx-EMT-NAG-Unnamed_1
Caption: reported at dbEMT 2.0 and genes affected in gastric adenocarcinoma from Harmonized Cancer Datasets; **Table SI**  Supporting Data

Genes (5): GPC3 LEF1 TP63 FMR1 NF1
Column: Supplementary_Data2.xlsx-EMT-NAG_cut_off-Unnamed_1
Caption: reported at dbEMT 2.0 and genes affected in gastric adenocarcinoma from Harmonized Cancer Datasets; **Table SI**  Supporting Data

Genes (916): GHRHR CCDC70 RGL1 FLCN GPAT3 ETNK2 LCE2B ATP1A4 CENPU PLCB4 MTUS2 ANKRD13C FAM25G CLEC18B ETV3L FCRL1 MAGEA4 G0S2 CCDC183 TEX35 SPRR2A UBE2G1 OPRL1 NFASC RECQL4 ZFP42 PCMT1 COQ6 ZBTB7B KIFAP3 OR10Z1 STRN3 CRH LRRC24 C1orf198 SLTM ASMT OLR1 KRT85 GDF7 FCRL5 PIGC SIRPA H4C15 COL27A1 GADD45G GAS6 C1orf226 YOD1 DNM3 ADGRA1 SMIM2 H3C15 CFAP418 PKP1 RGSL1 HOXA11 JAG1 DDX31 TNNT2 SCIMP KIRREL1 ATP1A2 RPL17 TPRN NME5 CHAMP1 PAX5 EIF4E FBXO36 OR6K2 MOB1B CFAP52 RBM6 NTM DNAL1 RPS3A NPBWR2 TMEM74B SCYL3 GRSF1 G6PD GATA1 EEFSEC CCSER1 HS6ST2 H2AC19 RAD54L2 GDF10 LCE1C RWDD4 TMEM120B DRAM1 TMEM210 ADARB2 FKBP1A TRAF3IP3 S100A12 CNTNAP5 TNN S100A10 VPS28 ADA2 KIAA0040 RALGAPA2 EN1 SHISA9 MAK PRR9 PCDH17 REN SUV39H1 ARC MSC CSMD3 SELL PLEKHA5 DCST1 AMBP CLSTN2 ZNF469 CECR2 ZFPM1 SAR1B TRIM60 RAC1 LCNL1 ACP1 CNGA2 OR2T11 PHEX YME1L1 GDF2 BAZ1A USP4 IDH3G DEFA1 C20orf202 MROH9 TADA1 MYBPH SPTLC3 SNRNP25 GPX1 CACNA1S MAP1LC3C PPM1D VSTM4 PDZD4 CPQ PLEKHA6 AMELX NTRK1 LCE4A CCDC125 RBX1 KCNN3 CFAP54 SPRR1A SLC50A1 LRP2BP FAM161B TOX COLGALT2 PSMC6 DNASE1L1 SIRPD PAK5 SLC34A3 OSBP2 LCE2C DPM3 SSR4 SASH1 TUBD1 MNDA C10orf120 MBNL3 MEF2D NALF2 CRB1 SLAMF8 BCAS1 FOXP3 POU5F1B HHLA1 STARD13 ARHGEF11 MRPL23 PINX1 CEP72 LCE3B FLG EAPP SLC6A18 STOX2 SLX4IP TRAPPC8 SPATA46 SAGE1 SOX1 SSNA1 RNGTT TNNI1 MECP2 SRPK3 XCL1 SELE KRT83 RXRG ELMO1 ANKRD10 PIGM GINM1 ALKAL2 NTMT2 KPRP VSIG8 TONSL RABL6 TPRG1L SPRR2F DEFA4 MTR SEC16B MINDY2 VMP1 OR2T10 HECTD1 UBE2QL1 LCE1E RGS8 CHRNA4 ATAD2B GOLT1A CRP OLFM4 FBXW5 MARVELD2 CFAP97 MGAT5 FRYL DUSP9 NAA15 EN2 TRIM46 NDOR1 PTPN20 FLAD1 IGF1R LCE2D SMCP APELA ACTRT2 TLE3 PLAC8 PYGO2 TFDP1 MAGEA9 CTCFL RAI2 BRINP3 BCOR SIRPG AKAP17A HSFX1 PRRG3 ENTREP3 CD93 KRT84 ATP4B PRMT2 MASTL PIGR EFNB1 DRG1 DDR2 GML ACP6 HSD17B7 PCSK5 RABGAP1L PLXNA2 SYP EDA GLTPD2 FCMR NFAT5 CCDC171 INTU PLAG1 TAGLN2 THOC5 NOTCH1 POLR1D OR4F6 EMD DENND2C GARNL3 CHIT1 C18orf32 MRTFA NUP88 RGS16 NUP160 GTF2B GEMIN2 F9 CLK2 TMEM141 SENP6 TMEM18 KLB LRRC69 TRABD2B INTS2 SLCO3A1 HAVCR2 EFNA4 CD84 SYT14 ARGLU1 LYPLAL1 TMEM9 PGLYRP3 CFAP45 PBXIP1 CSAG3 NEK1 BGN SMOC1 C1orf185 FLNA POLR3K LAD1 SNX25 ARNT2 TRPV1 HSFX2 COL5A1 ABHD3 MGST3 MTO1 C8orf82 CADM3 PJA1 TMSB15B VMO1 SPIRE1 SLC24A2 SRPK2 PRRX1 SERPINE3 IGFN1 OTC TLR4 RNF224 PCDH19 ZFTRAF1 KATNA1 RSAD2 SMIM31 RAF1 CCDC22 C4orf36 VSIG1 CRLF2 FASTKD3 DYSF FAM110B TRPA1 SPOCK3 RHOA PNMA6A LCE5A IVL CDK7 SPATA13 CNKSR2 C1orf105 MID1 GRIN3A TRAPPC11 CDK5RAP2 SPRR1B DCST2 GALNT2 IFI16 PTGDS ISM1 ADAP2 LCE1A TCEA2 SNRPD1 TNFRSF14 MCF2L SIRT1 CAMK1G KRTCAP2 LATS1 ENPP6 MYO16 RAP2A CSAG1 TGFBR1 LCE6A DDX46 FCGR1A SNAP25 WDR47 TMEM272 DNAAF11 ASTN1 PSMF1 P2RY4 CCDC66 RGS5 LRP11 METTL16 LARP7 SPTA1 DUSP23 ZNF410 CRNN TSPYL5 STK35 PALM2AKAP2 GAGE10 SHC1 NELFB PEAR1 MTRR ROCK1 SFI1 SCAMP3 ZNF692 RPTN PI4KA TMEM74 ZNF596 PLCB1 DENND3 DPT CDH1 DEFA6 OPRK1 LKAAEAR1 ZYG11B COPS3 THBS3 SMIM14 CAPN9 GJA8 CHRNA2 ACOT6 ARHGAP6 HRNR C17orf78 HOXC13 BLTP3B PNCK XPNPEP3 PGLYRP4 ELK1 YWHAE NUP43 CACNA1H SPAST SLC38A7 NMNAT3 FAM78B H2BC18 SPPL2A BHLHE22 PHLPP1 ERO1A WNT7A ADORA1 OR6N1 OR51G1 SPRR2G CYRIA IL19 POGK ZNF831 FRMD7 ZNF672 SELP S100A8 S100A9 RASAL2 TAOK3 UBXN2A S100A7 OR10K1 SPRR3 PLD2 F5 PSMA8 PRR14L DMXL1 SPRR4 ACACA ZNF75D NUF2 HDAC6 EDNRB FRMPD2 TMEM52B BIRC7 CCAR1 IRS2 DHX30 ETV3 PANK4 EFNA1 BTG2 ADAM15 TEX29 CD34 BMP2 PLCH2 NME1 PHYH XK NTSR1 GMDS FASLG MAGEA2 RGS4 PAPPA ANXA13 ZFHX4 SLC6A19 KCNG3 SETD2 SALL2 WNT8A BRCC3 SNAI2 CCDC190 OR10J1 OR8S1 PGBD2 VSTM2A COL20A1 KIF21B CETN2 SYN1 PNMA5 HMCN1 TRPM8 APCS OR4F15 PFKFB2 LELP1 OR10X1 SORBS2 LCE2A NSDHL ATF6 CKS1B CYBB SLC30A5 SPIC GRK1 SNTG2 C1orf74 ZNF185 ZNF618 KLHL29 PHKA1 KIFC2 PIP5K1B OR6P1 AR SLC8A1 FBXO25 NKAIN4 MGARP PTPRC GUCY2F LRRC4 HEATR5A OR6Y1 APEX2 MPP1 COL13A1 MAGEA2B RPF2 ZNF449 SLC33A2 ILDR2 TUBB4B TMEM192 AQP1 C1orf21 SCML1 KIF12 CHD1L SSTR5 RAD21L1 MAEL CD48 THBD DEFA1B GOT2 PYHIN1 DENND6A KPLCE MTX1 RAD17 PEX10 PROX1 MAGEA12 AMD1 LCN12 DPY30 GABRE ATP11C AMMECR1 EFNB2 EIF4ENIF1 ARHGAP22 OR10G3 RNF208 POU2F1 ADCYAP1R1 AIM2 MEGF6 CIMIP2A ST8SIA2 NPIPB15 AFF4 LENEP COPS4 SMIM10L2A ATP11A SLC17A5 LRRC26 FCER1A CLXN HOXA13 ZNF275 KCNT2 TRIB2 PKIA CYP7B1 PPFIA4 ACBD5 MAGEA9B OR6K6 PRIMPOL EEF1A1 PRKG1 APLN ZNF280C BEND5 DCAF1 KRT75 STUM PCNP ATG4A PPP1R3F KDM4C LRP1B SMPX ARFGAP1 CLIC3 EBF3 SHPK SPRR2D ACKR1 PSMB6 RHBDF1 S100A7A PHF20L1 INS TMEM203 PLPP1 C8orf33 CGAS GPA33 SLAMF1 MFSD8 GEMIN6 LCE3A DACH1 LIN54 PDYN NSFL1C ASTN2 LRFN2 ZBTB18 HACE1 PSMD12 CNTN2 GLIS3 ANO4 MMP16 ASCL5 SPRR2B LRRC14 UTP25 SDCBP2 PPP1R16A GPT FAM177A1 NAPRT PCSK6 HSD11B1 ACOT4 COL15A1 VTI1A INS-IGF2 RET IGF2 CMPK2 LCE3C PRICKLE3 USP34 FAM25C CXCL12 SH3BP5L TH MYT1L H3C14 ZNRF3 ABHD18 IDS PAXX ATRNL1 XCL2 OR6N2 SLMAP NALF1 JMY LCE1F LRRC18 OLFM1 TMEM41B ENOX1 CST1 GDAP1 PRORP SLAMF9 H4C14 EFNA3 HOXC12 CELF4 WDR89 PNMA3 TRIML1 ATP2B3 GBA1 TACC2 DNAH10 SEC24A CAMLG CRCT1 LAMP5 PLA2G4A SUCO ACSL1 OLFML2B LCE1B COG2 TLN2 TMEM71 BCL9 SMARCC1 MAFB TMEM185A PISD LCE3E AP4S1 TSEN15 SLC6A8 LDAH ZGRF1 KCNJ10 POLR2F RPL17-C18orf32 CACNA1E ODF2 SLC30A6 DEFA3 IL10 TM4SF5 INSRR H3C13 TRIM55 RBFOX2 ABCG2 NME7 LRRC71 SLC24A3 TXN2 CD5L ST18 BTBD3 RGS19 LNX2 DPF3 PRSS1 FAM170B C8A WRAP73 PPP2R3C INA CACNA1B GPM6A NIPSNAP1 INTS6 LRRC52 ANAPC2 BBOF1 IL24 RHOU SIRPB2 DAGLB CHI3L1 H2AC18 AKAP10 LAMB3 EOLA2 FAM163A DNAJC12 TRIML2 YTHDF1 NDUFC1 RNF144A GJA5 MUC1 USP9Y PAPPA2 RPS6KB1 SLC10A6 JPH1 FCAMR MTMR1 C1QTNF8 PPP1R12B FOXH1 OR6K3 OR10R2 RER1 KCNJ9 IQGAP3 FATE1 ESRRG FOXA2 ESR2 XPO1 NME1-NME2 IGSF9 DENND5A SNPH SIPA1L2 SUSD4 SLC8A3 SPRR2E TMEM273 PTCH1 BCAS2 FAM91A1 ARHGAP4 HES5 RNASEL PFKFB1 LANCL3 CYSRT1 MAGEA3 CAMK2B MAGEA11 IL20 PABIR1 SORCS3 ATP1B1 DOCK9 KLHL38 ZNF462 DISC1 FMO5 KRT82 MYOG GTF3C6 KCNK2 IRF6 TPPP C8G AVPR2 RALGAPA1 CLVS1 SOX13 CCNQ FCRL4 MINDY4 YIPF4 NHSL2 AGT CHCHD7 KISS1 STPG3 ENTPD5 RCC1L PRDM16 FCRL6 C1orf116 PLXNA1 ARHGEF16 LCE3D RBM47 GRIN1 IGSF8 PMVK
Column: Supplementary_Data7.xlsx-List_of_genes-Unnamed_1
Caption: genes in NAG were shared with DGC and eight genes with IGC (Fig. 2A; **Table SVI**)  Supporting Data

Genes (497): H2AB2 MTBP GNG12 BCR BTK TRIP11 SUGCT ZNF395 GPM6B SLC25A6 KLF5 NEFL DMRT1 CADM1 WNK1 TUSC3 ZNF623 NKAP ANO2 MKLN1 KCNC4 TAF2 AIMP2 PPP3CC ZMAT4 ZNF334 LPCAT1 CDC73 PPP1R3B VPS13B OCM MTUS1 ARMCX4 TSPAN18 TGFBI CEBPD RPH3A CHST9 NRXN1 BEND2 SPANXA1 ARPP21 NEFM ARSL CSF2RA DCAF12 GDF3 MYOM2 ANKH TECPR2 FANCA DAB1 UBE2V2 TCF4 SNTB2 MCC NSMCE2 TEX11 ZNF567 ELF4 TMED10 CTPS2 MBOAT4 MSI2 LYPD6B TSHR CDKL5 INSR MALRD1 ATP2B2 OFD1 DOCK8 ACOT9 SMARCA4 RPS6KA2 PPP2R2A NOTCH2 PDE7A MITF SOWAHD IQANK1 APPBP2 BRAP PNPT1 FGL1 RABEPK SLC38A5 PNOC ZNF707 ACKR3 IMMP2L COL11A1 DGLUCY TAF1 SENP5 SSX4B SLC1A7 BRCA2 SPATA17 ZMIZ1 RBMX SYBU ATXN1 CCDC120 STPG2 FLVCR1 GOLM2 TMEM132E KATNAL2 PCM1 ZNRF1 RPS20 ZNF710 GTF2E2 BEND3 KCND3 MAST4 SETBP1 NCOA3 COX10 SPDYE8 FBXO32 FAAH2 SCAP THOC2 C8B MYO9B NSL1 AP1S3 XIAP DOCK5 BRWD3 DENND5B VPS37A DPPA3 ALG13 PMS2 FGD1 CDH22 DLC1 RANBP17 CCDC7 AGO2 CDH23 MAGT1 NBN ZBTB16 PARP10 ADK SYAP1 NTNG1 HIVEP3 STEEP1 WDR44 SCFD2 ATP7A KCTD9 ARSD OPLAH RGS20 F8A2 PIK3R1 YIPF6 ZNF706 LYN TMLHE STMN2 ACOX1 ANKS1B RSPH10B HMBOX1 CYRIB ZDHHC15 TMPRSS12 NECTIN1 RHPN1 KPNA7 TSC1 GRINA TRIO RNF135 TP53TG3B CMKLR2 SNX4 SPOCK1 KCNA2 DENND4C RERE TSHZ1 ADGRD1 STC1 RGS13 MCPH1 CEP128 NUP98 CLDN10 SACK1H AKAP9 LRIG2 TASP1 H2AB1 CERKL NR5A2 PDGFRL GRHL2 DDX3X TMEM163 ADAM28 TTYH1 SPANXA2 CADM2 AKAP14 CSGALNACT1 PCCB MEGF11 SNTG1 CNTLN ECE1 SAT1 POM121 UBXN8 COLEC10 EVPL CA6 NDUFB9 CCZ1 ATXN2 PRDM6 NGF KIF14 MIPOL1 CLEC4C CNST CCZ1B DLGAP2 RCBTB1 DBX2 WNK3 SNRPN PKHD1 DEMA1 GPAA1 BPNT1 SGSM2 APOO DMBT1 TIMM8A PIBF1 DEPTOR SSX4 DGKI ZNF430 NCF1 ADAM7 SYCP2 SH2D4A THRB MAPK10 FAT3 NUDCD1 SLC9A6 ISM2 COX7B ATAD2 NBEAL1 FBXL20 SMIM18 H2AB3 TSR2 MICU3 ZNF675 PIK3CA UPF3B ZMYM5 DCP1B PPP2R3A WDR1 CTNND2 KIF13B SATB2 F8A1 STXBP6 TGS1 IL3RA ZNF652 LRRCC1 TMEM236 CD86 ABCA4 MICAL2 ZNF839 EBF2 HIP1 CACNB2 PCSK2 PTK2 CEP112 FDFT1 SCRIB TBATA RIMS2 LHFPL3 TENT2 SMAD5 ZNF385B SIPA1L3 TOP1MT NEXMIF PPP2R5C LUZP1 CSNK1G1 NKX2-6 WDR45 SLC6A11 MAPK15 PARD3B CTNNA3 RBMS2 ZNF674 MSL2 FBXO16 COL26A1 RRN3 DOP1B MRPS28 NRXN2 ITGA4 GLI4 MSR1 CA5B MED10 ERBB4 GRM8 ANGPT2 ERC1 ATP6V1E1 PPP1R13B SRPX EIF3H PRKX SDK1 CNOT4 GCOM1 TMC7 SH2D1A PTPN21 HDAC4 TAF4B HHEX FLT3 TPD52 ABCC4 MYT1 MTSS1 ASAH1 ITPK1 MTMR7 CTIF VIRMA PSPC1 SLC2A14 MBP CNGB3 MTFR1 VCPIP1 CDCA2 ZNF704 NFIA PAX8 KCND2 DSCC1 AHSA1 FLI1 EXOSC4 MSN SLC6A17 OR51A4 NUDT1 ELOC PRAF2 GNE MICU1 AFDN PWWP2B TSPAN7 NLRP7 ATE1 NDE1 RAD54B COG5 GSR CFAP61 ROR1 ZNF136 RP2 DUSP21 SPIDR VEGFA SRP68 SGCE PKHD1L1 EML5 SLC2A3 PEX26 MYH11 MAFA TP53TG3 DECR1 SLC6A3 GRIK2 RBMY1F RSPH10B2 RARS2 NRXN3 CFP TNFAIP6 RPA2 DCTN6 PDE4B ZC3H14 INO80 DNAH3 CA8 SNTB1 SNX8 CPA6 TRMT2B TRIM35 SYTL5 KDM5C NCOA2 LEPROTL1 RAB9A ARGFX CHFR SLIT2 MOSPD1 HTR2C ASMTL MORC3 PHF8 TAF4 CDK3 TP53TG3C STAG2 SSX1 HSP90AA1 RNF216 SPTLC2 ZFP41 TFB2M KLHL15 ARAF MACROD2 ASIC2 GDPD1 TRDN BUB1B-PAK6 STX8 CCDC166 PRKDC USP9X ULK4 F8A3 ZNF696 KLF8 CLIC2 SPATC1 GADL1 CLASRP MYC WDR70 MAL2 ATP9A MACROH2A1 MED1 RPTOR HTRA1 ANTXR1 SMPDL3B SRPRB ZNF331 IL7 EIF2AK1 PPP2CB AMOTL1 TRNAU1AP DPP10 NDUFAF6 DDX59 ACAD10 ANKRD31 CPNE4 TEN1 EPRS1 ABCD4 SLC25A18
Column: Supplementary_Data7.xlsx-List_of_genes-Unnamed_2
Caption: genes in NAG were shared with DGC and eight genes with IGC (Fig. 2A; **Table SVI**)  Supporting Data

Genes (15): SLC2A11 MAP3K2 TBC1D3 TBC1D3K TBC1D3C TBC1D3F TBC1D3I TBC1D3G BTNL3 TBC1D3L TBC1D3H UGT2B15 GALNTL6 LEF1 TBC1D3E
Column: Supplementary_Data7.xlsx-List_of_genes-Unnamed_3
Caption: genes in NAG were shared with DGC and eight genes with IGC (Fig. 2A; **Table SVI**)  Supporting Data

Genes (339): NPAS3 PLXNA4 SLA ANKRD36B KIRREL3 DEPDC5 SMS TRAPPC9 PYCR3 ZFAT TG GFUS EP300 STAU2 FRMPD4 BMPR2 NOP58 LINGO2 FGF14 LRBA GPIHBP1 LMX1A GRID1 NAA10 TSHZ2 SHOX GLI3 HOXA7 DIP2C ACOT1 DPPA2 IGLL5 ZFYVE1 AGBL4 SLC25A16 GLI2 HOXC10 HOXA9 ASAP1 SRPX2 ADGRG4 PSD3 NXPH1 ADGRB1 TEX14 FBXL17 DNA2 PDE4D PDS5A MAOB MCHR1 WBP4 DHX57 ZC3H3 ETS1 CFAP46 SLC35F2 ABCD1 SCAI TIGD5 ETV6 RAB39A EPHB1 WWOX KLF6 SLURP1 SLC25A17 SPAG9 L2HGDH NKAIN3 SOS2 BECN2 TSPAN9 CELF2 DNAH12 TNR GPHN CDH13 ULK2 LMBR1 PCK1 PCGF6 MVB12B MROH5 BCAP31 BCAS3 HOXA10 GTF2IRD2B SEMA6D EYA1 SH3D19 NRP2 TENT4A PCDH9 CYP19A1 PPP2R3B FAM135B TRPS1 RAD52 DUSP10 COL4A6 NRG3 EIF4G3 LRRK1 BRINP2 THEM6 FAM110C BMAL1 PPP4R3A LYNX1 COL22A1 CACNA1F NUP155 PLXNB3 STX16 KIF16B TCF7L2 CASK AKT3 JMJD1C OPHN1 RCC1 CHEK2 GRIA3 EGFR DUSP22 SEC23A GPC6 ASPH PTPRT TMEM255A SEMA5A STXBP5L TET1 CLCN5 COL4A2 PTPRD OR51A2 CACNA1C ZBTB20 LY6K CNPY1 ARHGEF10 SLIRP PATJ ARHGAP39 PUF60 GTF2IRD2 NDRG1 COL4A5 PUDP GATA5 DLGAP1 SLC30A8 P2RY8 HOXC4 LARP1B OC90 TAOK1 FEZ2 TEAD1 LY6D ARHGEF9 HOXA6 HOXA5 EFR3A GALNT18 ANKRD55 MTM1 NFIB SNX6 DAB2IP HEATR4 SRP54 ATRX PTPRN2 RXRA PAK3 KCNS2 STK3 MGMT FABP5 S100A11 GRM3 SCML2 NBPF4 HOXC11 KRT86 GSDMD PDXDC1 RALGPS1 NUMB XKR6 ADCY8 NCALD ANGPTL2 MSRA SIRPB1 PHACTR3 TCHHL1 MBD5 HHAT ANOS1 MAOA PARD3 CSMD1 NR0B1 ADCK1 RBM33 TMEM255B SNW1 JRK FAF1 ARHGEF6 NOS1AP FLG2 PDE4DIP CHCHD6 PTPN11 PTP4A3 TSNARE1 XKR4 DYNC1H1 OPCML TRPM7 CRIM1 CNTN4 EDN3 RBBP8NL SPINK2 HOXC6 HOXC9 TPO ST3GAL1 TENM4 RIOX1 ZFPM2 GABRG3 TCHH DCAF4 COL4A1 LYPD2 SSTR4 HOXC8 KBTBD11 PSCA CFAP90 EPPK1 SLCO4A1 FBN1 TTC27 LCE1D DCX HAVCR1 EOLA1 HOXC5 SHROOM4 HPSE2 RBM25 KCNQ3 MAMLD1 OCLN ALKBH1 PLEC TDRP PDE12 GPC4 PCDH11X MBNL2 NAV2 RABEP1 EEF1D RALYL MROH6 PAK2 CYP2C18 KCNB2 PAG1 AFF2 CNIH3 NRBP2 SOX6 ZRANB3 ALK ZEB2 FER1L6 ORC3 DLGAP2 SAMD12 PHACTR4 DENND1B GRIN2B REST EBF1 CCN4 ERICH1 NTRK2 SLC18A1 RAD51C GPR20 CDH4 TTC28 PTK2B OXR1 LRMDA BNC2 PBX1 KHDRBS3 DIP2B NLRC4 CHD7 ZNF407 N4BP2 MYH9 LMF1 SND1 IKZF1 WDFY4 HAUS7 FHIT SGCZ PKN2 ARF4 UBE2K SYNDIG1 EXT1 TTN KCNQ1 USH2A BCL2L13 DPPA4 ZDHHC9 ARHGEF7 RPL10 PRKN CDK6 DHTKD1 NTRK3 SLC25A24
Column: Supplementary_Data7.xlsx-List_of_genes-Unnamed_4
Caption: genes in NAG were shared with DGC and eight genes with IGC (Fig. 2A; **Table SVI**)  Supporting Data

Genes (14): CT45A6 CT45A10 OR4C6 NLGN4X FIP1L1 CT45A9 CT45A5 MRGPRX1 OR4S2 CT45A1 CT45A7 CT45A8 CD99 CT45A2
Column: Supplementary_Data7.xlsx-List_of_genes-Unnamed_5
Caption: genes in NAG were shared with DGC and eight genes with IGC (Fig. 2A; **Table SVI**)  Supporting Data

Genes (8): NF1 MRC1 SCAPER RASSF5 PRH1-TAS2R14 PDZRN4 SMG6 TAS2R43
Column: Supplementary_Data7.xlsx-List_of_genes-Unnamed_6
Caption: genes in NAG were shared with DGC and eight genes with IGC (Fig. 2A; **Table SVI**)  Supporting Data

Genes (48): RPS6KA3 OR52N1 HSF2BP GPC3 EYS MCF2 GAB3 KCNK9 TP63 SPRY3 SLC6A14 KRTAP9-7 NHS FMR1 PAX7 KCNMA1 MFHAS1 DHRSX TJP2 NRG1 JAK1 GPC5 CNTNAP2 CHM FGF13 RBFOX1 SLC26A1 STS RAD51B PRH1 GRB10 NLGN3 ACSL4 ENOX2 OR4P4 IL1RAPL1 OR52N5 MID2 TENM1 NBPF20 XG NBPF9 ATP6AP2 ATXN10 DMD DIAPH2 DPP6 SLC25A43
Column: Supplementary_Data7.xlsx-List_of_genes-Unnamed_7
Caption: genes in NAG were shared with DGC and eight genes with IGC (Fig. 2A; **Table SVI**)  Supporting Data

Paper: PMC8985205
